Source: Rummagene, which extracts columns of genes from supplementary tables. Genes are given as human symbols even where the study used another organism, and not in the table's order.

Genes (2173): AAK1, AATF, ABCA1, ABCA3, ABCC1, ABCC4, ABCC5, ABCC9, ABCD2, ABCD4, ABCE1, ABCG1, ABHD3, ABHD6, ABLIM1, ABR, ABTB2, ACACB, ACAD10, ACAP2, ACAP3, ACBD3, ACER3, ACKR3, ACO2, ACOT11, ACP6, ACSBG1, ACSL3, ACSS1, ACTB, ACTN2, ACTR3B, ACVR2A, ACVR2B, ACYP2, ADAM10, ADAM12, ADAM22, ADAM9, ADAMTS17, ADAMTS3, ADAMTS9, ADAMTSL1, ADAMTSL3, ADARB2, ADCY2, ADCY8, ADCY9, ADD1, ADD2, ADD3, ADGRA1, ADGRA3, ADGRB1, ADGRB3, ADGRE5, ADGRG1, ADGRV1, ADH5, ADHFE1, ADNP2, ADORA2B, ADRA1A, AFAP1, AFDN, AFF3, AFG1L, AGAP1, AGAP3, AGBL4, AGL, AGO3, AGPAT4, AGT, AHCYL1, AHCYL2, AHI1, AHNAK, AIF1L, AIG1, AK3, AK5, AKAP12, AKAP6, AKAP7, ALCAM, ALDH1A1, ALDH1L1, ALDH7A1, ALG5, AMBRA1, AMER2, AMOT, AMOTL1, AMZ1, ANAPC16, ANGEL1, ANGPT1, ANGPTL2, ANGPTL4, ANK2, ANK3, ANKDD1A, ANKFN1, ANKH, ANKIB1, ANKRD10, ANKRD12, ANKRD37, ANKS1B, ANO10, ANO2, ANO4, ANO5, ANOS1, ANTXR1, ANTXR2, AP3D1, APBB2, APC, APCDD1, APOE, APPL1, AQP4, ARAP2, ARFGEF2, ARHGAP12, ARHGAP21, ARHGAP26, ARHGAP31, ARHGAP35, ARHGAP42, ARHGAP5, ARHGEF10L, ARHGEF12, ARHGEF17, ARHGEF2, ARHGEF26, ARHGEF3, ARHGEF4, ARHGEF6, ARHGEF7, ARID1A, ARID2, ARID3A, ARID4B, ARK2C, ARL15, ARMC2, ARMC8, ARMCX4, ARMH4, ARNT2, ARPP21, ARSB, ASAP3, ASCL1, ASIC1, ASPH, ASPNAT, ASTN2, ASXL3, ATAD2, ATCAY, ATE1, ATF3, ATF7IP, ATG10, ATG14, ATG2B, ATOH8, ATP11A, ATP13A4, ATP1A1, ATP1A2, ATP1B2, ATP1B3, ATP2B4, ATP2C2, ATP6AP2, ATP8A1, ATP9A, ATPSCKMT, ATR, ATRNL1, ATXN1, ATXN2, AUTS2, AVEN, B2M, B3GALT5, B3GAT2, B4GALT5, B4GALT6, BAALC, BACH1, BACH2, BAG3, BAHCC1, BAIAP3, BAZ1A, BAZ2B, BBOX1, BBS2, BCAN, BCAR1, BCAR3, BCAS3, BCHE, BCKDHB, BCL11B, BCL2, BCL7A, BCL9, BEND7, BEST3, BICRAL, BID, BIRC2, BIRC6, BLTP3A, BMAL1, BMERB1, BMP2K, BMPR1A, BMPR1B, BOC, BPTF, BRD1, BRD7, BRINP1, BRINP3, BRIP1, BRSK2, BRWD1, BSDC1, BTBD2, BTF3L4, BTG1, BTG2, BTRC, C10orf90, C11orf58, C12orf76, C1QL1, C1orf198, C2orf68, C2orf72, C6orf118, C8orf34, CA12, CAAP1, CABIN1, CACHD1, CACNA1A, CACNA1C, CACNB2, CACNG4, CACNG8, CADM1, CADM4, CADPS, CADPS2, CALM1, CALN1, CAMK1D, CAMK2B, CAMK2G, CAMK4, CAMSAP1, CAMTA1, CAPN2, CAPRIN1, CARMIL1, CASP9, CAST, CASTOR2, CBFA2T2, CBFB, CBLB, CBR4, CBX1, CBX3, CBX5, CC2D1A, CCAR1, CCDC138, CCDC14, CCDC146, CCDC178, CCDC200, CCDC6, CCDC80, CCDC92, CCND1, CCND2, CCND3, CCNY, CCS, CCSER2, CD38, CD44, CD81, CD82, CD9, CD99, CDC14A, CDC37, CDC42BPA, CDC42EP4, CDH11, CDH12, CDH13, CDH4, CDK13, CDK17, CDK19, CDK6, CDK8, CDKAL1, CDKL1, CDKL5, CDKN1C, CDON, CDS2, CDYL, CECR2, CELF5, CENPP, CENPV, CEP112, CEP120, CEP152, CEP295, CEP350, CEP57, CEP68, CEP78, CEP83, CEP85L, CERS5, CFAP221, CFAP54, CFDP1, CGNL1, CHCHD3, CHCHD6, CHD3, CHD7, CHD9, CHIC2, CHKA, CHL1, CHMP4B, CHPT1, CHST10, CHST11, CHST9, CHSY3, CLASP2, CLIP1, CLIP2, CLIP4, CLMB, CLSTN1, CLSTN2, CLTCL1, CLU, CLVS1, CLVS2, CMTM4, CMYA5, CNIH3, CNKSR2, CNN3, CNNM2, CNOT1, CNOT6, CNTFR, CNTN1, CNTN3, CNTN4, CNTNAP3B, CNTRL, COA1, COBL, COL11A1, COL16A1, COL20A1, COL21A1, COL22A1, COL23A1, COL27A1, COL28A1, COL4A1, COL4A2, COL4A5, COL5A3, COL9A1, COLEC12, COLGALT2, COPG2, COQ8A, CORO1C, CORO2B, CPE, CPEB2, CPEB4, CPNE5, CPNE8, CPQ, CPSF6, CRB1, CRB2, CREB5, CREM, CRIM1, CRK, CRMP1, CRPPA, CRY1, CRY2, CRYAB, CRYL1, CSF1, CSGALNACT1, CSMD1, CSMD2, CSMD3, CSNK1E, CSNK2A1, CSPG4, CSRP1, CST3, CSTF3, CTCF, CTDSPL, CTH, CTNNA2, CTNND2, CTPS2, CTXND1, CUEDC1, CUX1, CXADR, CYP7B1, CYRIA, CYSTM1, CYTH1, CYYR1, D2HGDH, DAAM1, DAAM2, DAB1, DAB2IP, DACH1, DAG1, DAP3, DBX2, DCC, DCLK1, DCLK2, DCP2, DDAH1, DDIT4, DDR1, DDR2, DDX1, DDX18, DDX3X, DEK, DENND2B, DENND6A, DGCR2, DGKB, DGKG, DGKH, DGKI, DGLUCY, DHFR, DHRS3, DHRSX, DHX57, DIAPH3, DIDO1, DIO2, DIP2B, DIP2C, DIPK1A, DIPK1C, DIPK2A, DIRAS2, DISC1, DKK3, DLC1, DLG2, DLG5, DLGAP1, DLGAP4, DLL1, DLL3, DNAAF9, DNAH11, DNAH7, DNAJB1, DNAJC1, DNAJC24, DNER, DNHD1, DNM3, DNMBP, DOCK10, DOCK3, DOCK7, DOCK9, DOK5, DOT1L, DPF3, DPP10, DPP6, DPY19L1, DPYSL2, DPYSL5, DRC11, DSCAM, DSCAML1, DSE, DSEL, DST, DTNA, DTNB, DTNBP1, DTX1, DTX4, DUSP10, DYNC2H1, E2F3, E2F5, EAF2, ECE1, EDA, EDEM3, EDNRB, EEF2, EEPD1, EFCAB11, EFCAB7, EFEMP1, EFHC1, EFHC2, EFHD1, EFNA5, EFNB2, EFR3B, EFS, EGFR, EGLN1, EGR1, EHBP1, EHMT2, EID1, EIF3B, EIF4B, EIF4E, EIF4G3, EIF5B, ELAVL1, ELAVL2, ELAVL4, ELF1, ELFN2, ELL2, ELMO1, ELN, ELOVL2, ELOVL5, ELP2, ELP4, EMC2, EMID1, EMILIN3, EML5, EML6, EMSY, ENOX1, ENTREP1, EP300, EPB41, EPB41L3, EPC1, EPC2, EPHA3, EPHA5, EPHB1, EPHB2, EPN2, EPS15, EPS15L1, EPS8, ERBB4, ERC2, ERCC3, ERGIC1, ESRRG, ESYT2, ETV1, ETV5, EVA1C, EVI5L, EVL, EXOC1, EXOC6, EXOC7, EXPH5, EXT1, EZH2, EZR, F3, FADS2, FAM107A, FAM110B, FAM120B, FAM13A, FAM13C, FAM162A, FAM171A1, FAM171B, FAM184A, FAM193B, FAM219A, FAM222A, FAM76B, FANCC, FARP1, FAT1, FAT3, FAT4, FAXC, FAXDC2, FBLN1, FBN2, FBN3, FBXL18, FBXL20, FBXL7, FBXO11, FBXO21, FBXW8, FCHO2, FCHSD2, FDFT1, FDPS, FER, FERMT1, FERMT2, FEZ1, FEZ2, FGD1, FGD3, FGD4, FGF1, FGF13, FGF14, FGF2, FGFR1, FGFR2, FGFR3, FGGY, FHIT, FHL1, FHOD3, FJX1, FKBP5, FLRT2, FMN2, FMNL2, FMNL3, FN1, FNBP1, FNBP4, FNDC3A, FOS, FOSL2, FOXG1, FOXN2, FOXO1, FOXP2, FOXP4, FRMD4A, FRMD5, FRMPD1, FRMPD2, FRMPD3, FRY, FRYL, FSTL1, FSTL5, FUS, FUT8, FUT9, FYB2, FYCO1, FYN, GAB1, GAB2, GABARAPL1, GABBR1, GABBR2, GABPB1, GABRB1, GABRG1, GAD1, GADD45B, GALK2, GALNT10, GALNT13, GALNT16, GALNT18, GAN, GAREM1, GARNL3, GAS1, GASK1B, GATAD2B, GATM, GBE1, GBF1, GCNT2, GDAP1, GDPD2, GEM, GFAP, GGT7, GINS3, GIT2, GJA1, GJC1, GLCCI1, GLDC, GLG1, GLI3, GLIS3, GLS, GLUD1, GLUL, GLYATL2, GLYR1, GMCL1, GMDS, GMEB1, GMPR, GNA12, GNA14, GNAI1, GNAO1, GNAQ, GNB4, GNG12, GNG4, GNG7, GOLGA7B, GPAM, GPBP1, GPBP1L1, GPC4, GPC5, GPC6, GPD2, GPHN, GPI, GPM6A, GPM6B, GPR137C, GPR173, GPR75-ASB3, GPT2, GRAMD1B, GRAMD1C, GRAMD2B, GRB2, GREB1, GRIA1, GRIA2, GRIA3, GRIA4, GRIK1, GRIK2, GRIK3, GRM3, GRM5, GSE1, GSK3B, GTF2I, GTPBP6, GYG2, H1-0, H2AC6, H2BC18, H2BC21, HABP4, HAPLN1, HDAC4, HDAC9, HEATR1, HECTD2, HECTD4, HEG1, HEPACAM, HEPH, HEPN1, HERPUD2, HES1, HES4, HES5, HES6, HFM1, HHIP, HIC2, HIF1AN, HIF3A, HIP1, HIP1R, HIPK2, HIVEP1, HIVEP2, HIVEP3, HK1, HM13, HMGA2, HMGB1, HMGCR, HMGCS1, HMGN1, HNRNPC, HNRNPDL, HNRNPH1, HNRNPH3, HNRNPM, HNRNPR, HOOK3, HOPX, HS2ST1, HS3ST4, HS6ST2, HS6ST3, HSD17B12, HSDL2, HSP90AA1, HSPA4L, HSPA5, HSPA8, HSPA9, HSPB1, HSPB8, HSPD1, HSPH1, HTRA1, IBTK, ID1, ID2, ID4, IDH2, IDI1, IFFO2, IFRD1, IFT140, IFT81, IGF1R, IGF2BP3, IGF2R, IGFBP5, IGSF11, IGSF21, IGSF9B, IKBIP, IL17D, IL17RD, IL1RAPL1, IL33, ILDR2, ILF3, ILKAP, IMMP2L, ING4, INPP4B, INPPL1, INSIG1, INSR, INTS12, INTU, IP6K1, IP6K2, IPMK, IPO9, IQCJ-SCHIP1, IQGAP2, IQSEC1, IRS2, ITGA6, ITGB4, ITGB5, ITGB8, ITM2B, ITM2C, ITPKB, ITPR1, ITPR2, IVD, JADE3, JAK1, JAKMIP2, JAM2, JAM3, JARID2, JAZF1, JDP2, JMJD1C, JUN, JUNB, KALRN, KANK1, KANK2, KANSL1, KANSL1L, KANTR, KAT2A, KAT2B, KAT6B, KAZN, KCND2, KCND3, KCNH5, KCNH7, KCNH8, KCNIP3, KCNIP4, KCNJ6, KCNK10, KCNMA1, KCNMB4, KCNN2, KCNN3, KCNQ1, KCNQ2, KCNQ3, KCNQ5, KCTD1, KCTD8, KDM1A, KDM2A, KDM3B, KDM4B, KDM4C, KDM5B, KDM7A, KHDRBS3, KIAA0319, KIAA0930, KIAA1217, KIAA1549, KIAA1671, KIAA1958, KIF1A, KIF1B, KIF21B, KIF26B, KIF2A, KIF6, KIRREL3, KIZ, KLF12, KLF13, KLF7, KLF9, KLHDC10, KLHDC4, KLHDC8A, KLHL13, KLHL2, KLHL25, KLHL32, KLHL4, KLHL7, KNDC1, KPNA1, KTN1, L3MBTL4, LAMA1, LAMA4, LAMA5, LAMP1, LAMP2, LARGE1, LARS1, LCORL, LDB2, LDLR, LDLRAD3, LDLRAD4, LENG8, LEPROTL1, LFNG, LGALS3, LGI1, LGR4, LGR6, LHFPL3, LHFPL4, LHFPL6, LHPP, LIFR, LIMA1, LIMCH1, LIMD1, LIMS1, LINGO1, LINGO2, LIPG, LITAF, LIX1, LMF1, LMNA, LMO4, LNPEP, LPAR1, LPCAT1, LPIN2, LPP, LRFN2, LRIG1, LRP1, LRP4, LRP5, LRRC37A3, LRRC3B, LRRC4B, LRRC7, LRRC8A, LRRK2, LRRN1, LRRTM3, LSAMP, LSS, LTBP1, LUC7L, LUZP1, LYN, MACF1, MACROH2A2, MAD1L1, MAGI1, MAGI2, MAGI3, MAML2, MAML3, MAMLD1, MAN1A1, MAN1A2, MAN2A1, MAOA, MAP1A, MAP1B, MAP2, MAP3K1, MAP3K13, MAP3K3, MAP3K4, MAP3K5, MAP4, MAP4K3, MAP4K4, MAP4K5, MAP7, MAPK4, MAPRE2, MAPT, MARCHF1, MARCHF2, MARCHF3, MARCKS, MARCKSL1, MARK3, MASP1, MAST1, MAST2, MAST4, MAT2A, MBD5, MBOAT2, MBP, MBTD1, MBTPS1, MCF2L, MCL1, MCM3AP, MCPH1, MDFIC, MDGA2, ME2, MED1, MED12L, MED27, MED28, MED4, MEF2C, MEGF10, MEGF11, MEGF9, MEIS1, MEIS3, MERTK, MEST, METTL25, METTL8, MFAP3L, MFF, MFGE8, MFHAS1, MGAT4C, MGAT5, MGLL, MGMT, MGST1, MGST3, MIA3, MICU1, MICU3, MIDN, MIPOL1, MKRN3, MLC1, MLXIP, MMD2, MMP14, MMP16, MMP2, MMP28, MNAT1, MOB3B, MOK, MORC2, MOSMO, MPC1, MPPE1, MPPED2, MRAS, MRC2, MRPL42, MRPL48, MRTFA, MSH2, MSI2, MSRA, MT-ATP6, MT-CO1, MT-CO2, MT-CO3, MT-CYB, MT-ND1, MT-ND2, MT-ND3, MT-ND4, MT-ND4L, MT-ND5, MT3, MTCH1, MTCH2, MTCL2, MTIF3, MTM1, MTMR10, MTMR2, MTSS1, MVD, MXD1, MXI1, MYO16, MYO5A, MYO5C, MYO6, MYO9B, MYOM1, MYORG, MYT1, N4BP2, N4BP2L1, NAA16, NAA38, NACC2, NADK2, NAIP, NALCN, NALF1, NAMPT, NAPA, NARS2, NASP, NAV1, NAV2, NAV3, NBPF19, NBPF9, NCALD, NCAM1, NCAN, NCK1, NCK2, NCKAP1, NCKAP5, NCOA3, NCOR2, NDRG2, NDRG4, NDUFA10, NDUFAF2, NDUFAF6, NEBL, NECTIN2, NECTIN3, NEDD9, NEGR1, NEK1, NEK11, NEK6, NELFA, NELL1, NELL2, NEO1, NETO1, NETO2, NEURL1B, NF2, NFATC3, NFE2L2, NFIA, NFIX, NFKB1, NFX1, NHERF1, NHSL1, NID1, NIN, NIPA1, NIPBL, NKAIN1, NKAIN2, NKAIN3, NKAIN4, NKD1, NLGN1, NLGN2, NLGN4X, NLGN4Y, NMD3, NMNAT2, NMNAT3, NMT2, NOL4, NOL9, NOS1AP, NOTCH1, NOTCH3, NOVA1, NOVA2, NPAS2, NPAS3, NPL, NPNT, NPTXR, NR1D2, NR2C2, NR3C2, NR4A1, NR4A2, NR4A3, NRBP2, NREP, NRG1, NRG3, NRP1, NRP2, NRXN1, NRXN2, NRXN3, NSD2, NSF, NSMCE1, NSUN6, NSUN7, NTM, NTN1, NTNG1, NTRK2, NUDT4, NUMA1, NUP160, NUP210, NUP35, NXPH1, OAT, ODC1, OGFRL1, OGT, OLFM2, OLIG1, OLIG2, OPA1, OPCML, OPHN1, OSBP, OSBPL3, OSBPL6, OSBPL9, OSGIN2, P2RX7, P2RY1, PACRG, PAG1, PAIP2, PAK3, PAK5, PAM, PAPLN, PAPOLA, PARD3B, PAX6, PBRM1, PBXIP1, PCDH11X, PCDH15, PCDH7, PCDH9, PCGF3, PCGF5, PCM1, PCMTD1, PCMTD2, PCNX2, PCSK5, PCSK6, PCYOX1, PDCD4, PDCD6IP, PDE10A, PDE1C, PDE3A, PDE4B, PDE4DIP, PDE7B, PDE8A, PDE9A, PDGFC, PDGFD, PDGFRA, PDGFRB, PDIA5, PDK4, PDLIM3, PDS5B, PDZRN3, PEA15, PEAK1, PEBP1, PEG10, PER1, PFKFB3, PFKP, PGCKA1, PGD, PGM2L1, PHACTR2, PHACTR3, PHACTR4, PHC2, PHC3, PHF14, PHF21A, PHF21B, PHF3, PHF8, PHIP, PHKA1, PHKB, PHLDA1, PHLDB1, PHLDB2, PHYHIPL, PI4KA, PIBF1, PID1, PIGL, PIGN, PIK3C2B, PIK3CB, PIN4, PIP4K2A, PIP4K2B, PITPNA, PITPNC1, PITPNM2, PJA2, PKD1, PKD2, PKP4, PLCE1, PLCG1, PLCG2, PLCH1, PLCL1, PLCL2, PLD5, PLEC, PLEKHA2, PLEKHA6, PLEKHA7, PLEKHG1, PLEKHG3, PLEKHH2, PLIN5, PLPP1, PLPP3, PLPPR1, PLPPR4, PLS3, PLSCR4, PLXDC2, PLXNA4, PLXNB2, PLXNC1, PMEPA1, PMP2, PMP22, PNRC1, PODXL2, POFUT1, POGLUT1, POLD3, POLR1A, POLR2F, POMT2, PON2, POU3F3, POU6F2, PPARGC1A, PPCDC, PPFIA1, PPFIA2, PPIA, PPM1E, PPM1K, PPP1CB, PPP1R3C, PPP2R1B, PPP2R2B, PPP2R2C, PPP2R5A, PPP2R5E, PPP4R1, PPP6C, PPWD1, PRAG1, PRDM16, PRDM2, PRDM5, PREP, PREX1, PREX2, PRICKLE2, PRIMPOL, PRKAG2, PRKAR1B, PRKCZ, PRKD1, PRKG1, PRKN, PRMT9, PRNP, PROM1, PROX1, PRPF40B, PRR5, PRR5L, PRRC2A, PRRC2B, PRRX1, PRTG, PSAP, PSAT1, PSD2, PSD3, PSMG4, PTGFRN, PTMA, PTN, PTP4A1, PTPN14, PTPN21, PTPRA, PTPRD, PTPRE, PTPRF, PTPRK, PTPRM, PTPRN2, PTPRO, PTPRS, PTPRT, PTPRZ1, PTRH2, PTTG1IP, PUM1, PUM2, PXK, PYGB, PYGO1, QKI, QRICH1, QSER1, QTMAN, RAB11FIP2, RAB2A, RAB30, RAB31, RAB3IP, RAB6B, RAB8B, RADIL, RAF1, RAI1, RAI14, RALGAPA2, RALGPS1, RALYL, RANBP2, RANBP3L, RAP1A, RAP1B, RAPGEF1, RAPGEF4, RARRES2, RASA1, RASA3, RASGRP1, RASSF2, RASSF8, RAVER2, RB1CC1, RBFOX2, RBM17, RBM33, RBM4, RBM6, RBMS3, RBPJ, RC3H2, RCBTB1, RCC2, RCOR2, RDX, REPS1, REPS2, RERE, RETREG1, RETREG3, REV3L, RFTN2, RFX4, RFX7, RGCC, RGL1, RGMA, RGN, RGS17, RGS20, RGS6, RHBDL3, RHEB, RHOBTB3, RHOJ, RHOT1, RHPN1, RHPN2, RICTOR, RIMKLB, RIN2, RIPK2, RIPOR2, RIT2, RNF10, RNF103-CHMP3, RNF13, RNF130, RNF144A, RNF150, RNF180, RNF182, RNF19A, RNF213, RNF216, RNF4, ROBO2, ROR1, RORA, RORB, RP9, RPAIN, RPL10, RPL10A, RPL13, RPL13A, RPL21, RPL24, RPL28, RPL3, RPL34, RPL35A, RPL37, RPL6, RPLP0, RPLP2, RPRD1A, RPS11, RPS19, RPS25, RPS27L, RPS29, RPS3, RPS6KA5, RPS6KB1, RPS8, RPTOR, RREB1, RRP15, RSBN1L, RTN1, RTN3, RTN4RL1, RUBCNL, RUFY3, RUNX1T1, RYR3, S100B, S1PR1, SAFB, SAMD4A, SARAF, SARM1, SASH1, SAT1, SBK1, SBNO1, SCAF11, SCAPER, SCARA3, SCD, SCD5, SCFD2, SCG3, SCLT1, SCN1A, SCN3A, SCN8A, SDC2, SDCBP, SDK1, SDK2, SEC14L1, SEC22A, SEC31A, SEC62, SEC63, SECISBP2, SEL1L3, SEMA3A, SEMA3C, SEMA4B, SEMA4D, SEMA5A, SEMA5B, SEMA6A, SEMA6B, SEMA6D, SENP7, SEPTIN11, SEPTIN7, SEPTIN8, SEPTIN9, SERINC5, SERPINE2, SERPINI2, SESN3, SET, SETBP1, SETD3, SETD5, SEZ6, SEZ6L, SF3B1, SFMBT2, SFPQ, SFSWAP, SFXN5, SGCD, SGCZ, SGIP1, SGK1, SGK3, SGMS1, SH3BP4, SH3D19, SH3GL2, SH3KBP1, SH3PXD2B, SH3RF3, SHC3, SHD, SHISA6, SHISA9, SHLD1, SHLD2, SHROOM3, SHROOM4, SHTN1, SIAH1, SIK2, SINHCAF, SIPA1L2, SIRPA, SKA2, SLAIN1, SLC12A6, SLC15A2, SLC16A7, SLC16A9, SLC1A2, SLC1A3, SLC1A4, SLC22A23, SLC22A3, SLC24A3, SLC25A18, SLC25A33, SLC25A43, SLC25A48, SLC2A13, SLC2A3, SLC30A10, SLC35E3, SLC37A3, SLC38A6, SLC38A9, SLC39A11, SLC39A12, SLC3A2, SLC44A1, SLC44A3, SLC4A4, SLC4A7, SLC6A1, SLC6A11, SLC6A8, SLC7A11, SLC8A3, SLC9A6, SLC9A9, SLCO1C1, SLF2, SLIT1, SMARCA1, SMARCAD1, SMARCC1, SMOC1, SMURF2, SMYD3, SNAP91, SNTA1, SNTG1, SNX31, SNX7, SOAT1, SON, SORBS1, SORBS2, SORCS2, SORCS3, SORL1, SOS1, SOS2, SOX13, SOX21, SOX4, SOX5, SOX6, SOX8, SOX9, SPAG16, SPAG9, SPARCL1, SPAST, SPATS2L, SPEN, SPG11, SPIDR, SPIRE1, SPOCK1, SPOCK2, SPON1, SPRED2, SPRING1, SPSB4, SPTAN1, SPTBN1, SPTLC2, SQSTM1, SRGAP2, SRGAP2B, SRGAP2C, SRGAP3, SRI, SRRM3, SRSF10, SRSF11, SRSF7, SSBP2, SSBP3, SSH2, SSPN, SSR1, ST3GAL1, ST3GAL4, ST3GAL5, ST3GAL6, ST6GAL1, ST6GAL2, ST6GALNAC3, ST6GALNAC5, ST7, ST7L, STAG1, STARD13, STARD9, STAT5B, STIM1, STK17A, STK17B, STK24, STON2, STOX1, STPG2, STRIP2, STX6, STX8, STXBP4, STXBP5, STXBP5L, SUB1, SUFU, SULF2, SUPT16H, SUPT20H, SUPT3H, SWAP70, SWT1, SYAP1, SYBU, SYCP2, SYNCRIP, SYNDIG1, SYNE2, SYNRG, SYPL1, SYT1, SYT11, SYT17, TAB2, TACC1, TACC2, TAF15, TAF3, TAF4, TAFA1, TAFA5, TAGLN3, TANC1, TANGO6, TANK, TBC1D1, TBC1D10A, TBC1D14, TBC1D2B, TBL1X, TBL1XR1, TC2N, TCAF1, TCF12, TCF20, TCF3, TCF4, TCF7L2, TECPR2, TENM2, TENM4, TERF2IP, TESK2, TET3, TFCP2, TFDP2, TFPI, TFRC, TGFB2, TGFBR3, TGIF1, THBS2, THRB, TIAL1, TIAM1, TIAM2, TIMP3, TIPARP, TJP1, TLE1, TLE3, TLE4, TLK1, TLK2, TLN2, TMBIM6, TMCC3, TMED10, TMEM106B, TMEM108, TMEM117, TMEM131, TMEM131L, TMEM132B, TMEM132C, TMEM132D, TMEM163, TMEM164, TMEM181, TMEM196, TMEM232, TMEM259, TMEM39A, TMEM47, TMEM51, TMLHE, TMOD3, TMPO, TMSB10, TMT1A, TMTC1, TMTC2, TNC, TNFRSF19, TNIK, TNK2, TNR, TNRC6A, TNRC6B, TNRC6C, TNS1, TNS3, TOB2, TOM1L2, TOX3, TPCN1, TPD52, TPM1, TPP2, TPTEP2-CSNK1E, TRA2A, TRAF3, TRAF4, TRANK1, TRERF1, TRIL, TRIM24, TRIM27, TRIO, TRIT1, TRMT9B, TRPM3, TRPS1, TSC22D2, TSC22D4, TSPAN11, TSPAN14, TSPAN15, TSPAN18, TSPAN5, TSPAN9, TTC19, TTC27, TTC3, TTC33, TTC7B, TTLL7, TTPA, TTYH1, TTYH2, TTYH3, TUBB2A, TUBB2B, TUBGCP3, TULP4, TXLNG, TYRO3, UBAP1, UBC, UBE2B, UBE2E3, UBE2G1, UBE2L3, UBE2O, UBE3C, UBR1, UBR5, UBTD1, UBTD2, UBTF, UBXN2A, UBXN4, UCHL3, UGDH, UGP2, ULK4, UNC5D, UNK, UPF3A, UPP2, USP10, USP3, USP36, USP4, USP43, USP53, USP7, UST, UTP23, UTP6, UTY, VANGL1, VASH1, VAT1L, VAV3, VCAM1, VCAN, VCL, VEGFA, VEGFC, VEPH1, VEZF1, VGLL4, VIM, VIPR2, VPS13B, VPS50, VPS51, VSTM4, WASF3, WASHC1, WBP2, WBP4, WDFY2, WDR33, WDR49, WDR70, WEE1, WFS1, WHRN, WIPF2, WIPF3, WLS, WNK2, WNK3, WNT3, WRN, WRNIP1, WSB1, WSCD1, WWC1, WWTR1, XKR4, XKR6, XPC, XPO4, XPO5, XPR1, XYLT1, YAP1, YBX3, YIPF4, YLPM1, YPEL1, YPEL3, YTHDF2, YWHAZ, YY1, ZBED5, ZBTB16, ZBTB17, ZBTB20, ZBTB44, ZBTB7C, ZC3H12C, ZC3H7A, ZC4H2, ZCCHC24, ZCCHC7, ZEB1, ZEB2, ZFAND5, ZFP14, ZFP36L1, ZFP36L2, ZFYVE21, ZFYVE28, ZFYVE9, ZHX2, ZHX3, ZIC1, ZKSCAN1, ZMAT1, ZMIZ1, ZMYM2, ZMYM4, ZNF121, ZNF124, ZNF138, ZNF141, ZNF143, ZNF146, ZNF195, ZNF207, ZNF235, ZNF253, ZNF254, ZNF292, ZNF3, ZNF331, ZNF337, ZNF362, ZNF397, ZNF423, ZNF431, ZNF462, ZNF521, ZNF562, ZNF566, ZNF577, ZNF592, ZNF638, ZNF652, ZNF66, ZNF680, ZNF69, ZNF704, ZNF782, ZNF789, ZNF804B, ZNF814, ZNF821, ZNF827, ZNF91, ZNG1E, ZNG1F, ZNHIT6, ZNRF1, ZNRF3, ZSWIM5, ZSWIM6
Column: 41467_2022_34975_MOESM6_ESM.xlsx-Fig_4b-Differential_gene_expression_analysis_between_subclustered_germinal_matrix_gIPC-O_and_gIPC-A_populations

Genes (243): ACAP3, ADAM22, ADGRA1, ADGRE5, AFAP1, AMZ1, ANGEL1, ANGPTL2, ANKRD10, ANO4, ARHGEF2, ARHGEF7, ARK2C, ARPP21, ASCL1, ASIC1, ASXL3, ATCAY, BAHCC1, BAZ2B, BCHE, BCL11B, BEST3, C10orf90, C1QL1, CACNA1A, CBLB, CCDC178, CCDC200, CCND1, CD82, CDH13, CDK6, CDKN1C, CELF5, CEP83, CHD3, CHD7, CHD9, CHST11, CLASP2, CLIP2, COL20A1, COL21A1, COLGALT2, CORO1C, CRB1, CSMD1, CSPG4, CYYR1, DGKH, DHFR, DIP2B, DIP2C, DLGAP1, DLL1, DLL3, DNM3, DOCK10, DPF3, DPP6, DSCAM, DSCAML1, DSEL, EGFR, EIF4G3, ELAVL4, ELFN2, ELMO1, EMILIN3, EPB41, EPN2, ETV1, FAM110B, FCHSD2, FERMT1, FOXP2, FOXP4, FRMPD1, GAB1, GALNT10, GALNT13, GLCCI1, GRIA2, GRIK2, GRIK3, GTF2I, HES6, HHIP, HIP1, HIP1R, IGF1R, IGSF21, IGSF9B, IL1RAPL1, ILDR2, ITGB8, JAM3, JMJD1C, KCND3, KCNH8, KCNIP3, KCNIP4, KCNQ1, KIZ, KLF12, LDLRAD3, LDLRAD4, LHFPL3, LIMA1, LRP4, LRRN1, LRRTM3, MAGI1, MAML2, MAP2, MAP3K1, MARCHF1, MAST1, MCF2L, MEGF11, MEST, MFF, MMP16, MNAT1, MOB3B, MT-ATP6, MT-CO2, MT-CO3, MT-CYB, MT-ND2, MT-ND3, MT-ND4, MTCL2, MTSS1, MYO5C, MYO9B, MYT1, NAV2, NCOR2, NETO1, NETO2, NEURL1B, NKAIN4, NKD1, NLGN1, NLGN4X, NOVA1, NOVA2, NRXN2, NXPH1, OLIG1, OLIG2, OPCML, PAK3, PCDH15, PDGFRA, PEAK1, PHLDB2, PID1, PLCE1, PLCL1, PLEKHA2, PLPPR1, PLXNC1, POLR2F, PTPRD, PTPRO, PTPRS, PTPRZ1, PXK, RAB3IP, RAPGEF4, RASSF2, RCOR2, REPS2, RERE, REV3L, RFTN2, RTN3, SCD5, SCN3A, SERINC5, SETD5, SEZ6, SEZ6L, SH3D19, SH3KBP1, SHD, SLC24A3, SLC2A13, SLIT1, SMARCC1, SMOC1, SNTG1, SORCS3, SOX13, SOX4, SOX6, SOX8, SPSB4, SRGAP2, SSH2, STAG1, SULF2, SYNDIG1, SYNE2, TACC2, TBC1D14, TCF12, TCF4, TFDP2, TIAM2, TLK1, TMEM131L, TMEM132C, TNK2, TNR, TNRC6B, TNRC6C, TPD52, TRIM24, TRIO, TSPAN11, TSPAN15, TULP4, USP43, UST, VASH1, VIPR2, VPS13B, WSCD1, XKR4, XYLT1, ZBTB20, ZCCHC24, ZEB1, ZMIZ1, ZNF292, ZNF462, ZNF704, ZNF827, ZNG1E
Column: 41467_2022_34975_MOESM6_ESM.xlsx-Fig_4g-Unnamed_2

Genes (780): ABCA1, ABCC4, ABCC9, ABCD2, ABHD3, ABLIM1, ABR, ABTB2, ACACB, ACER3, ACKR3, ACO2, ACOT11, ACP6, ACSBG1, ACSL3, ADAM9, ADAMTS3, ADAMTS9, ADAMTSL1, ADCY2, ADCY8, ADD1, ADD2, ADD3, ADGRA3, ADGRB3, ADGRG1, ADGRV1, ADHFE1, ADORA2B, ADRA1A, AFF3, AGBL4, AGL, AGT, AHCYL1, AHCYL2, AHI1, AHNAK, AIF1L, AIG1, AKAP12, AKAP6, ALCAM, ALDH1A1, ALDH1L1, AMER2, AMOT, ANAPC16, ANGPT1, ANGPTL4, ANK2, ANKDD1A, ANKFN1, ANO10, ANOS1, APC, APCDD1, APOE, AQP4, ARAP2, ARHGAP21, ARHGAP26, ARHGAP31, ARHGAP5, ARHGEF10L, ARHGEF17, ARHGEF26, ARHGEF4, ARMC2, ASAP3, ASPNAT, ASTN2, ATF3, ATG10, ATP13A4, ATP1A2, ATP1B2, ATP8A1, ATXN1, ATXN2, B2M, B3GALT5, B3GAT2, B4GALT5, BAALC, BBOX1, BCKDHB, BCL2, BMAL1, BMP2K, BMPR1A, BMPR1B, BOC, BRINP1, C1orf198, C2orf72, CA12, CACHD1, CACNB2, CADPS, CADPS2, CAMK2B, CAMK2G, CAMK4, CAMTA1, CARMIL1, CAST, CBFA2T2, CCDC80, CCS, CD38, CD44, CD81, CD99, CDC14A, CDC42EP4, CDH11, CDK17, CDKL5, CDS2, CEP112, CEP78, CEP85L, CFAP221, CFAP54, CGNL1, CHL1, CHMP4B, CHPT1, CHST10, CLIP1, CLMB, CLTCL1, CLU, CMTM4, CMYA5, CNN3, CNTFR, CNTN3, COL11A1, COL23A1, COL4A1, COL5A3, COLEC12, CPE, CPEB2, CPEB4, CPNE5, CPQ, CRB2, CRIM1, CRY1, CRY2, CRYAB, CRYL1, CSF1, CSGALNACT1, CSRP1, CST3, CTDSPL, CTH, CTNNA2, CTNND2, CTXND1, CYP7B1, DAAM2, DAB1, DAG1, DCLK1, DCLK2, DDAH1, DDIT4, DDX3X, DGKB, DGKG, DGLUCY, DHRS3, DIO2, DIPK1C, DKK3, DLC1, DNAAF9, DNAH7, DNAJC1, DNER, DOCK7, DOK5, DPP10, DPYSL2, DRC11, DST, DTNA, DTX1, DTX4, E2F3, EAF2, ECE1, EDA, EDEM3, EDNRB, EEPD1, EFCAB11, EFEMP1, EFHC2, EFHD1, EFNA5, EFNB2, EFR3B, ELN, ELOVL2, ELOVL5, ELP4, EMC2, EMID1, ENTREP1, EPB41L3, EPHB1, EPS15, EPS8, ERBB4, ESRRG, EXOC1, EXPH5, EZR, F3, FADS2, FAM107A, FAM162A, FAM171A1, FAM184A, FARP1, FAT1, FAT3, FAT4, FBLN1, FBN2, FBXL7, FER, FERMT2, FEZ1, FGD4, FGF1, FGF13, FGF2, FGFR2, FGFR3, FGGY, FHIT, FHL1, FMN2, FMNL2, FNBP1, FOS, FOSL2, FOXG1, FOXO1, FRMPD2, FRMPD3, FSTL1, FUT9, FYB2, GABARAPL1, GABBR1, GABBR2, GABRB1, GABRG1, GADD45B, GALNT16, GAN, GAREM1, GARNL3, GASK1B, GDPD2, GEM, GFAP, GINS3, GJA1, GLI3, GLIS3, GLUD1, GLUL, GMPR, GNA14, GNAO1, GNAQ, GNB4, GNG12, GOLGA7B, GPAM, GPC4, GPC5, GPC6, GPHN, GPI, GPM6A, GPM6B, GPR75-ASB3, GPT2, GRAMD1C, GRAMD2B, GRIK1, GRM3, GRM5, GYG2, H2BC18, HDAC4, HDAC9, HECTD2, HEG1, HEPH, HEPN1, HES1, HES4, HES5, HIF3A, HIVEP1, HIVEP2, HIVEP3, HK1, HMGCS1, HOPX, HSDL2, HSP90AA1, HSPA5, HSPB1, HSPB8, HSPD1, HTRA1, ID1, ID2, ID4, IDH2, IDI1, IFFO2, IFRD1, IGFBP5, IGSF11, IL17D, IL17RD, IL33, INPP4B, INTS12, INTU, ITGA6, ITGB4, ITGB5, ITM2C, ITPKB, ITPR2, JAK1, JDP2, JUN, JUNB, KANK1, KANK2, KAT2A, KAZN, KCNH7, KCNJ6, KCNMA1, KCNN2, KCNN3, KIAA0319, KIAA0930, KIAA1671, KIF1A, KIF1B, KIF21B, KIF26B, KIF6, KLF7, KLF9, KLHDC8A, KLHL32, KNDC1, L3MBTL4, LAMA1, LAMA4, LAMP2, LDB2, LDLR, LFNG, LGALS3, LGI1, LGR4, LGR6, LHFPL6, LHPP, LIFR, LIMCH1, LIPG, LIX1, LNPEP, LPAR1, LPCAT1, LPIN2, LPP, LRFN2, LRIG1, LRRC3B, LRRC8A, LSAMP, LSS, LTBP1, LYN, MACF1, MAGI3, MAN2A1, MAOA, MAP3K13, MAP3K5, MAP4, MAP7, MAPK4, MARCHF2, MARCHF3, MASP1, MAST4, MCL1, MDFIC, MED12L, MEGF10, MERTK, MFAP3L, MFGE8, MFHAS1, MGAT4C, MGLL, MGST3, MLC1, MMD2, MMP28, MOK, MSI2, MT3, MTCH1, MTM1, MTMR10, MYO16, MYO6, MYORG, NADK2, NAMPT, NAPA, NAV1, NAV3, NCAN, NCKAP1, NDRG4, NEBL, NECTIN3, NEDD9, NEK1, NEK11, NEK6, NELL1, NELL2, NFIA, NHERF1, NHSL1, NID1, NKAIN3, NMD3, NOTCH3, NPAS2, NPAS3, NPL, NPNT, NR1D2, NR3C2, NR4A1, NR4A2, NR4A3, NRBP2, NRG3, NRP2, NRXN1, NSUN7, NTM, NTRK2, OAT, OGFRL1, OLFM2, OPHN1, OSBPL3, OSBPL6, OSBPL9, OSGIN2, P2RY1, PACRG, PAG1, PAPLN, PARD3B, PAX6, PBXIP1, PCDH7, PCDH9, PCGF5, PCSK5, PCSK6, PCYOX1, PDE3A, PDE4B, PDE4DIP, PDE7B, PDE8A, PDE9A, PDGFC, PDGFRB, PDK4, PDLIM3, PDZRN3, PEA15, PEBP1, PER1, PFKFB3, PFKP, PGCKA1, PHKA1, PHYHIPL, PIK3CB, PIP4K2A, PITPNA, PITPNC1, PJA2, PLCG1, PLCH1, PLD5, PLEC, PLEKHG1, PLIN5, PLPP1, PLPP3, PLS3, PLSCR4, PLXDC2, PMP22, PON2, POU6F2, PPARGC1A, PPFIA1, PPM1K, PPP1CB, PPP1R3C, PPP2R2B, PPP2R2C, PPP2R5A, PRDM16, PRDM5, PREX1, PREX2, PRICKLE2, PRKG1, PRMT9, PRNP, PRR5, PRRX1, PSAP, PSAT1, PSD2, PTN, PTPN14, PTPRF, PTPRM, PTPRT, PTTG1IP, PYGB, QKI, RAB11FIP2, RAB6B, RAB8B, RADIL, RALGAPA2, RALGPS1, RANBP3L, RASA3, RASGRP1, RASSF8, RAVER2, RBFOX2, RBMS3, REPS1, RETREG1, RFX4, RGMA, RGN, RGS20, RGS6, RHEB, RHPN1, RIPK2, RIPOR2, RNF182, RNF213, ROBO2, ROR1, RORA, RORB, RREB1, RTN4RL1, RYR3, S100B, S1PR1, SAMD4A, SAT1, SCARA3, SCD, SCG3, SCLT1, SDC2, SDCBP, SEL1L3, SEMA3A, SEMA4B, SEMA4D, SEMA5A, SEMA5B, SEMA6A, SEMA6D, SEPTIN11, SEPTIN7, SEPTIN9, SERPINE2, SERPINI2, SETBP1, SFMBT2, SFXN5, SGIP1, SGK1, SH3GL2, SH3PXD2B, SH3RF3, SHISA6, SHLD2, SIPA1L2, SIRPA, SLC15A2, SLC1A2, SLC1A3, SLC1A4, SLC22A23, SLC25A18, SLC25A33, SLC25A43, SLC25A48, SLC30A10, SLC39A11, SLC39A12, SLC3A2, SLC44A3, SLC4A4, SLC6A1, SLC6A11, SLC7A11, SLC9A6, SLCO1C1, SMURF2, SMYD3, SNTA1, SNX31, SNX7, SORBS1, SORCS2, SORL1, SOX5, SOX9, SPARCL1, SPATS2L, SPIRE1, SPOCK2, SPON1, SPTBN1, SQSTM1, SRGAP3, SSBP2, ST3GAL1, ST3GAL4, ST6GAL2, ST6GALNAC3, STARD13, STIM1, STK17B, STON2, STOX1, STRIP2, STXBP5, SYBU, SYCP2, SYPL1, SYT11, TAB2, TACC1, TAFA5, TANK, TBC1D1, TBC1D10A, TBC1D2B, TBL1X, TC2N, TENM2, TENM4, TESK2, TFRC, TGFBR3, TGIF1, THBS2, THRB, TIMP3, TJP1, TLE1, TLN2, TMBIM6, TMEM106B, TMEM108, TMEM131, TMEM132B, TMEM132D, TMEM164, TMEM232, TMEM47, TMT1A, TMTC2, TNC, TNFRSF19, TNIK, TNRC6A, TNS1, TOB2, TPCN1, TPM1, TRAF3, TRIL, TRMT9B, TRPS1, TSC22D2, TSC22D4, TSPAN5, TTC19, TTPA, TTYH1, TTYH2, TTYH3, UBAP1, UBC, UBTD1, UGP2, UNC5D, VCAM1, VCAN, VCL, VGLL4, VIM, WDFY2, WDR49, WFS1, WIPF2, WIPF3, WLS, WNK2, WNT3, WSB1, WWC1, WWTR1, XPR1, YAP1, YBX3, YWHAZ, ZBTB16, ZBTB7C, ZFAND5, ZFP36L1, ZFP36L2, ZFYVE28, ZHX3, ZIC1, ZNF521, ZNRF3, ZSWIM6
Column: 41467_2022_34975_MOESM6_ESM.xlsx-Fig_4i-Unnamed_2

Paper: PMC9744747 (part 2 of 6)
